Paper: PMC12465748
Gene lists read by software from the paper's tables and supplementary files (Rummagene). Names were converted to human gene symbols, whatever the organism studied; row order is not kept.

Column: 13058_2025_2111_MOESM6_ESM.xlsx-cpg_result-gene
Genes (40): SLFN13 GAB1 SPRTN ARMC9 PKN3 TECTA AP3D1 MCTP2 KAZN HECW2 TM9SF2 CDIP1 DDX10 SFMBT1 AMDHD1 BTBD18 NIF3L1 ZNF223 JPH4 ACAD10 CAMTA1 HDAC4 DCN FAM20C TCP11L2 ANO2 OR51B4 ZNF518B ABL1 DACT2 ACOX3 APP PLCB1 SKI DAB1 SLFN5 ZNF785 SOX30 SESTD1 ASIC2

Column: 13058_2025_2111_MOESM7_ESM.xlsx-Sheet1-Gene
Genes (171): WDR77 FAM20C DPYSL3 RBM25 CCDC88C CHLSN DDX10 ABL1 CDIP1 EVC ARHGAP10 OXNAD1 SLFN5 MPRIP ERICH1 ASIC3 FBLN1 CFAP65 ZNF2 DNAJC22 AP2A2 PLXNA2 GFPT2 C11orf24 MGAT5 DACT2 ACAD10 AP5Z1 ZNF609 MPHOSPH9 ADCY8 HECTD4 ANKRD30B GAB1 ZNF638 KIF25 BMP8B TNFRSF1B MSMB NOSIP DOT1L RTP5 ITPR2 RPTOR SACS SVIL DAB1 TECTA HDAC4 MAN1B1 BTBD3 TM9SF2 AMDHD1 NPHS1 GTF3C2 DCN UBE2I LRMDA SMAD6 KLRG2 PBX1 SHANK2 SH3PXD2A ACOT8 TFPT TEX2 USP46 MCTP2 OR51B4 SHISA5 PAK6 AP3D1 HPCAL1 GBA2 PAX7 RNF220 AGO2 BTBD9 RPN1 COL12A1 ACOX3 FIP1L1 SPATS2L FHOD3 UBAC2 BHLHA9 GGA2 HECW2 OBSCN GALNT9 TCP11L2 DEAF1 ARMC9 TTC7A ZNF223 PPIG KCNAB2 TRAPPC12 FAT4 HTR1F SLC41A2 PKN3 TSNARE1 IGSF9B ASIC2 NF2 CAB39 OSBPL2 RNASE1 LRP8 ZNF785 RHOC HTR5A HERC2 DOK2 EMC8 SCN8A APP CAMTA1 PLCB1 SLC9D1 TMEM117 SESTD1 ANO2 TEAD1 FNBP1 ATP11A SSB GPR135 FGFR1 KHDC4 LMX1A CCNB1 SYNJ1 GRAMD2A KCNB1 TTLL5 PHACTR1 ABCF1 MLXIP ARID5B GCNT2 SFMBT1 ACSS1 DENND1A SKI COL27A1 NR5A2 SESN1 NIF3L1 XRRA1 SPRTN ZFR ZKSCAN7 GREM1 SOX30 TNS3 CACNA1I KAZN MAP1B KLHL32 SLFN13 ZNF518B SPIDR BTBD18 GDA PROCR JPH4 TXNRD1 NADK2 AGRN
